Paper: PMC5685307
Gene lists read by software from the paper's tables and supplementary files (Rummagene). Names were converted to human gene symbols, whatever the organism studied; row order is not kept.

Column: npjgenmed201626-s7.xlsx-Sheet1-Causal_Gene
Caption: Click here for additional data file
Genes (9): ABCC8, BCL9L, BRAT1, GJB2, MAP3K15, NEB, PRF1, PTPN11, RYR1
